Paper: PMC9357191 (part 16 of 28)
Source: Rummagene, which extracts columns of genes from supplementary tables. Genes are given as human symbols even where the study used another organism, and not in the table's order.

Column: cir-22-0040_supplementary_tables_s1-s7_suppst1-7.xlsx-Supplementary_Table_S3-Unnamed_108
Caption: Click here for additional data file
Genes (499): CCR1, PMAIP1, NID1, PRSS23, P3H1, MSL2, CD5, PSME4, WDR1, DOP1A, ABCG1, HDGFL3, EZH2, CHSY1, C1GALT1, LASP1, EPCAM, ISG15, CANT1, AMPD3, CHST11, WSCD2, OCIAD1, EIF2AK4, COX7A1, MTHFD2, ECHDC1, PCOLCE2, MAPK10, CTPS2, THAP1, H2BC5, AKIP1, CACNA1A, ZBED3, BPY2, TFAM, PDLIM5, RPS6KA2, KLF3, PRKCQ, GPR33, BTBD3, S100A14, CINP, DYRK2, CYP51A1, MBP, AIF1, LDLRAP1, ETNK1, CTSW, MDK, ZNF80, SLC5A8, CGGBP1, FBXO2, POLK, CD3E, ADM, WDR43, SERINC3, TREX1, NFKBIB, MPPE1, GRM4, HERC6, SLC35D1, TIMM22, LTK, CCDC157, ITGA6, DNMT3A, PPIF, PRSS16, MCM5, KLF6, DSG2, FAM107A, ADAM12, TMEM62, TP53I3, SIAH1, MED31, ALDH5A1, CENPA, IL15RA, GREB1, CDC20, SCO1, ZNF821, FAM229B, SERPINB2, TPD52L2, NMUR2, MRPS18B, MBD2, RAB18, ATG10, RB1CC1, RPL37A, RGL1, VNN1, DUSP2, TRAF1, FAM174A, MTOR, FAM162A, JUN, USP19, CHCHD10, SKIC8, MXD3, UNC119, CARS2, LCMT2, HPS5, GCAT, CCNB2, OGDH, RBMS2, FABP5, RPP21, SLU7, UVRAG, CCT7, SDCBP2, AP2S1, SPESP1, PLSCR3, BRCA1, FJX1, SPA17, ZNF296, RPL32, ETS2, CKB, EIF2S1, PTEN, HOPX, ATP5IF1, CHRDL1, P2RX4, ACOXL, CDYL, ZNF346, PYGO2, IL4R, PTP4A3, LAMB3, FEM1C, POLR2K, AMFR, HIVEP2, PACS2, TBL2, GTF3A, MRPL18, CDCA8, ECD, HSBP1L1, EMC9, CACNA2D2, LIN37, ERN1, OTUD4, IREB2, SCYL2, RTN4R, ELOVL5, CD19, PLAC8L1, BID, DENND4C, HNRNPLL, PCLAF, PRMT3, NR2F2, HSD11B1, PERP, PTPRCAP, MCMDC2, FAM168B, RAB17, TSPAN17, EGLN3, TSPAN18, EI24, CEP192, RB1, MYD88, SLC39A14, ANXA6, NAPSA, POLE, VIRMA, RPL27A, DMXL2, CARD9, METRNL, BNIP3, MKI67, H3C4, ZC3HAV1, NUCB1, NCKIPSD, ACADL, TNKS, CLEC4A, EDEM1, HAPSTR1, MRAP, LPP, ANXA3, RBM3, POMP, YIPF4, ASCC2, EPHX1, TTC27, KTI12, FAM222B, CPD, CTSA, DNAJC9, DDX54, IFIH1, FYTTD1, CDS1, GADD45A, PRKCH, TRIM47, RMND5B, CTDSPL2, AQP3, SNN, KRT86, MTPN, IRAK1, CD48, CRAMP1, NR4A3, OLIG1, YDJC, TATDN1, FGL1, SHMT1, TUBA1B, SNRPA, FYCO1, THEMIS2, STOM, GGH, PFKFB3, TMEM219, EIF4A2, ZBP1, RIOX2, NR1I2, MLLT3, ACYP1, BPHL, ZNF229, FNBP1L, ANXA5, FABP2, HDC, SLFN12, CYP3A5, RPL23, MCAT, RAI1, ZNF436, ABLIM1, APOBEC2, ACP5, CLTA, TAP1, IL18R1, DIP2A, ICAM2, DEPDC5, HS6ST3, BTBD19, MMP9, SERPING1, SDK1, TTC14, SFRP5, ZEB2, BCL2L10, PLSCR1, TMEM131L, TMEM14C, PRRC1, FAM89B, NUP93, HPCA, COX7A2, PRMT1, SPAG6, DTX3L, SYT10, PGK2, TGFBRAP1, TAPBP, SPIC, RDH14, ITGAX, MLH3, SEC13, TSR1, CHERP, LIPC, PIK3AP1, MIEN1, SUFU, JARID2, OAT, ING2, KDM5A, TSN, PUM1, LIPA, FASTKD3, FOSL1, BEX4, LAP3, B3GNT9, ZNF207, TAMM41, AGO4, EEIG1, PHKA1, IFT22, INHBB, TECRL, MAP3K8, TRIB3, NFE2, ABCF3, CLEC4E, LARGE2, BRAP, SERTAD2, PCCA, CBR4, NCKAP1, CAPN2, EEF1G, NOSIP, JUND, MGAM, ACY1, FAM53C, ASF1B, RBPJ, FCER1G, ZNF512B, VWC2, AIMP2, PHF20L1, ACHE, ZNHIT2, IRF8, TBL1Y, HGF, RNF14, SPATA7, SMPDL3A, ENPP1, HEXB, SLBP, TBC1D12, PTGS1, ABCD3, RPS4Y1, BAG4, TEX22, SKIL, DDX27, CCNA2, HS1BP3, TUBB2A, TAX1BP1, WT1, MVP, CHORDC1, MYO1F, OPTN, APOOL, CHD7, MLLT6, PMPCB, FHL2, NPAT, IMPA2, ENDOG, CLCNKB, ZHX3, TROAP, TSPAN31, CCNE1, TGIF2, ERLIN1, PSMD9, TMEM184A, ID3, TCHP, NOP53, NTRK3, CST7, SLC22A1, TLE4, GALNT9, BCORL1, PIK3C3, CBL, HRH2, MAP6D1, SH2D2A, NR6A1, RAB12, GM2A, SLC25A33, PRKCD, CENPF, NUP188, SLC16A10, NR3C1, PFDN5, ST8SIA2, GSTM1, C16orf54, LRFN3, NR2C2, TPCN1, SLC14A1, TXK, C1QBP, DSP, RGS20, TXNRD2, MDN1, LAMP2, CDKN2C, PPA1, SH2D1A, STARD3, GCM1, DDT, LRR1, EIPR1, SLC38A2, RNF214, PLXNA3, ALG9, HPSE2, JADE2, LRRC19, SESN3, CHRD, ZNF32, GDPGP1, SLC24A5, TMEM237, GNE, DAG1, TANC1, NBEAL2, TMEM123, HUS1, UBC, JAK3, ANGEL1, TMED8, SLC29A1, RBM44, ST8SIA1, C4orf46, PIM3, CCHCR1, NDUFB6, POM121L12, UBE2L3, KHNYN, RPL15, KLF10, MARCKSL1, NRGN, RHOG, RASGRP3, ADH1C, HELLS, ARB2A, NDUFS6, TMEM107, IRAG2, TMEM97

Column: cir-22-0040_supplementary_tables_s1-s7_suppst1-7.xlsx-Supplementary_Table_S3-Unnamed_109
Caption: Click here for additional data file
Genes (497): GABBR1, ADI1, NDUFA2, TSSK1B, CDC7, MMRN1, SNX30, SFSWAP, NGDN, TRIM13, KLRG2, KRT86, PLIN2, SLC38A4, OPRK1, RSF1, OR2C1, AP1S2, ZBTB25, CHST14, FIS1, MYH4, SMIM20, LY9, MOAP1, FAM50A, FAM117B, PXMP2, CPLX2, MEF2D, HLA-DMA, NEFH, MPZL1, BCL6, LAPTM4B, PLA2G15, RHBDL2, TINF2, FBXL4, PITHD1, H2AX, RSRC1, CCNDBP1, SLC7A10, NPPA, KAT2A, MAN2C1, FNBP4, PIP4K2A, MSANTD4, STRADA, MYB, TM9SF3, CAPN2, GDF11, CFAP36, IPO11, C1orf115, RPUSD4, GRIA3, CXCL5, ZNF292, HLA-DQA1, CCNL1, QTRT1, FUT8, PITX2, JAK2, OLFM2, PRIM2, SIX1, ZWINT, SPDL1, NDRG2, BOD1, PPP1R3C, DDX11, FMNL1, BPGM, RAP1B, RPL30, IL4R, MPND, ITCH, CSF3, TYROBP, NFAM1, COX10, GIMAP4, DIDO1, TXNRD2, MED29, TMEM202, TNPO1, SUSD2, CREBL2, CLCN3, CNDP2, KCNE3, ITIH3, WDR48, COX14, SH3BP4, NUP54, SNX17, SYCE2, TSNARE1, HS6ST2, POPDC1, IL17RC, ITK, LGALS4, GPD1L, RAPGEF4, NFATC3, KLHL17, ZYX, TTYH3, KLHDC4, CDIP1, MAOA, IER3, H4C9, SUGCT, PECR, RGS6, RAB3IP, ZNF284, STK4, PSORS1C2, VMA12, STK39, PLEC, ADAMTS6, AP1AR, PABPC1, CIITA, TGIF1, HAND2, NUDT4, VNN2, RAB8A, UCK2, RIOK3, ZSCAN26, MVK, CENPF, ATF5, CNOT2, ACTR2, PIM1, FAM3C, ITGAE, ARHGAP17, ST3GAL1, PRTG, PILRA, IER5, PROCR, SYNE1, ENTPD6, ZFAND3, C22orf39, DDX5, FRAT1, DCK, RNF38, HAX1, PBDC1, ANXA3, HSD17B10, MRPL47, OXNAD1, GNPTG, RDH12, SYTL3, MPST, TRIM59, ID2, NTN4, RRP1B, RCBTB2, ARHGDIB, MMD, SLC2A9, RNASET2, SLC25A25, OGFOD1, KEAP1, DENND2B, C1GALT1, CBFA2T3, TRAPPC5, CD96, ARHGAP5, KCNJ9, TMEM138, RRM1, FLOT2, CDC14A, SLC7A6, ARMC6, S100B, SPOPL, PABPC4, RARA, ACKR3, IL6ST, MSL3, SPCS1, PCNA, HIF1A, EFHD2, CALM2, SMOX, WNT10A, HDAC4, SNX6, CHI3L1, HELB, TOP1MT, SPRTN, CD80, MED12L, NCAM1, MPHOSPH6, TM7SF3, SUSD6, CENPU, RAB8B, METTL4, BUB1, NXN, JADE1, TES, CLEC4F, PHYHD1, TGIF2, DAXX, SLC36A1, CCL2, KIAA0040, PPARG, CTNNAL1, TAPBPL, CYB5R4, CHL1, ZNFX1, BRD3, ARID5B, ADARB2, SMIM19, TMEM106A, SEC63, INTS13, RRAD, CUX1, SEC61A1, TXNL1, FGD3, GGA2, GCNT1, ZWILCH, P4HTM, MRPL43, CCR3, RIN2, ZXDB, PHOX2B, CYTIP, RPL11, NAA16, ERCC6L, RHD, H2BC18, IKZF3, PRKAR1A, CDH1, CD37, GSTM1, EPHA4, USF3, BCL2A1, SEMA4D, FPR2, LILRA5, NOP58, NUDT2, SSH3, BIRC3, SETDB1, MYO1A, NDUFB11, YJU2, ACOD1, PGGHG, DCAKD, GNS, REEP4, EHD4, NFKBIA, OTC, CACNA1B, AKR1A1, TMEM140, HSPA8, LHFPL2, ARHGAP36, GIT1, USP37, ITM2B, NAP1L2, GPX7, CD93, SFT2D2, AMBP, LAMA5, CTNND1, MICU3, CCND1, SFXN5, KMT5A, HLA-DMB, PRKCD, PSMA5, SF3B5, C11orf65, PTGS2, ATP6V1G2, KMT5B, PHF1, TRAPPC1, TTC13, KLF5, ADGRL2, ZNF652, DTNBP1, KLRD1, FCGR2A, JAKMIP1, C1orf122, RFLNB, MCAM, TOMM34, CCND2, NUDT11, DCX, ACOT7, IMP4, MRPS35, MATN2, TOR3A, DCAF8, TRIM14, PUS7L, RBM41, ACSBG1, BIRC5, APLP2, XPC, RPGR, BAG2, COX19, TGFB3, AP4S1, HNRNPL, PGLYRP1, AGPS, KIF20B, TACR2, DECR1, MRPS7, APEX1, HBB, ZBTB18, S100A13, OGT, TTC9C, PTPN12, TRH, H4C8, IDI1, S100A11, MANSC1, TGFA, CAV1, DUSP12, SHQ1, KLHL6, ARMCX3, ABHD4, GPRIN3, IL12RB2, HPF1, HDAC5, CHODL, ZNF551, PARD6G, ZFP69, MCRIP2, SNUPN, PRSS12, FRAT2, NLN, S100G, JUNB, BCCIP, DTL, PHF23, GORASP1, ABCD3, CDCA5, CDK2, ZFAND4, BRD9, ERH, PRR32, RHOA, GCA, AKAP9, TOP2A, CGNL1, TNFAIP3, NBEAL2, SLC67A1, STIP1, MRPS22, STK11IP, ABR, ROMO1, MSH6, GLB1, SLAMF7, DAPK1, DENND1A, CFAP276, EFS, SLBP, RGCC, PLPP2, IFIH1, FEM1A, PTPRA, BLNK, FEM1B, FAM174A, RELL1, RPL14, ERLIN2, IRF1, BTN3A2, UST, NECAB2, FOXO4, NOCT, B4GALNT2, DEDD, BRCA1, TNFSF13B, TAB3, HEXB, USP36, ADRM1, NFKBIZ, NSL1, COQ7, UQCC5, MACO1, CALHM6, DACT1, AHNAK, CCT2, FAM78B, CYP51A1, FBXW11, WASHC5, TMEM127, PUM2, REEP5, TGFBR1, RNASEH2B, MICU2, SAMHD1, NIBAN2, TRIM3, PTPA, ZNF200, ARPC5, SNX10, DYNLRB1, BAG3, ACTC1, IKBKB, RPL37A, CTDSP1, C12orf75, AP1G2

Column: cir-22-0040_supplementary_tables_s1-s7_suppst1-7.xlsx-Supplementary_Table_S3-Unnamed_110
Caption: Click here for additional data file
Genes (496): IRX5, HUNK, JADE2, CCND3, SETD5, CA2, S1PR4, GNPDA1, MREG, TTL, ACTR8, MAP2K2, CPNE4, OSBPL3, ABCG1, SLC25A34, S100A7A, SAAL1, ST6GALNAC5, SRRM3, PWP2, SLC25A23, DNMT1, ANKRD54, AP2S1, MIXL1, PSMA5, CCL17, DPY30, AQP9, FRMD4A, TUFM, CENPN, MOB3C, MLLT3, SDF4, VKORC1, GALNT2, CHAF1B, CD9, ANAPC5, ACP5, ABCA1, AMPD2, VEGFA, CSGALNACT2, CDK5RAP3, GMPPB, ZNF281, NFIC, PTGER4, CXCL3, MED11, INPP4A, JMJD6, SULT2B1, BMAL1, CFAP210, TM2D2, CLCC1, ITPKA, PSMB2, FCMR, ITK, ATP5IF1, QRICH1, DENND1A, ZNF124, IER3, GIMAP7, ABCG4, CD200R1L, CIAPIN1, TAF11, TRAPPC6A, PHF2, IRAK3, L1TD1, CNST, CKS2, ASB2, GGNBP2, ADO, TFB1M, FSD1L, DIO1, NCOA6, TRIM44, ANKMY2, TTC38, RAPGEFL1, KIFC1, PPT1, USP3, PIBF1, HSD17B10, NSD3, RORA, SSBP1, RNF4, NSMF, UNC119B, MROH2A, C9orf85, OTUD1, CHCHD7, H6PD, CDCA4, EEF2K, PROCR, CNPY3, LIPT1, C5orf63, TALDO1, CPTP, IL3RA, PSMD11, SNX6, KMT5C, SURF4, RGL3, RNF41, DMRTA2, SAMD9L, OASL, ACTR6, ODC1, MAT2A, TM2D1, ARF6, MFF, BAG4, WEE1, HOPX, BDH1, NTAQ1, GFER, SNAP23, CD3D, HSH2D, CCDC17, DHRS3, PI4KA, CENPM, HMGCS1, ZKSCAN7, AMACR, PHRF1, TRMT10A, NINJ1, CGA, DRC10, BRWD3, DHFR2, TIMM8A, TNFRSF4, USP53, EBF1, TMEM87A, TOX2, NUFIP1, CIP2A, IL4, PRKCG, ZBTB6, TRAIP, MGST2, MED12, HOXA3, PSEN1, FAM162A, UBL5, RASA1, SSBP4, ZNF22, NOL7, FKBP14, MXD1, ALDH6A1, SIPA1L1, NECTIN1, CREG1, CYLD, SLC39A8, CTSS, ABHD5, ZNF394, OARD1, SFTPD, PLIN1, MR1, SPSB1, PLBD1, NCKAP1L, CCNJL, C5orf15, MFSD1, RLIG1, ZNF518A, ZNF23, TCP11L2, HCLS1, RMND1, MCM7, TBX21, TRMT1, TJP1, PMVK, PHF13, CPSF2, ACVR2A, EXOC1, MUC1, BTN3A3, CLMB, NFKBID, INTS7, CFAP45, ZBTB2, PHF23, ZBTB7B, KDM5A, SMAP2, OPTN, PML, KCTD12, FGL2, SPOP, SNX11, CXXC1, ACTR2, AIFM3, PCNA, GHITM, PLPP1, SLC8A3, PAPSS1, CDC25C, CD79A, PTPN13, TAF8, RGS16, ZBTB18, SYCP2, FPR1, PRLR, DHX33, SDCBP2, YPEL2, TUBE1, CDH5, GGH, ACAA1, IL1B, ELOVL7, GCAT, TRIM62, OGA, NUDC, ANO10, MNX1, RFXANK, AHCYL2, MYB, MALT1, PARP8, BCLAF1, AIDA, IL2RA, MCTP2, SH2D1B, TM7SF2, HAVCR2, ABCC5, ENDOD1, MAPK11, SMIM20, DYNLL2, CCDC90B, NRF1, SRD5A3, PLA2G10, STON1, EEA1, PRKCI, HFE, TPD52L2, B4GALT3, CDADC1, AUNIP, ARL8B, PNMT, SLC25A17, KMT2A, SEC11C, SLFN13, IL4R, TBC1D30, S1PR1, CDKN1A, F13B, GCNT1, TRMT1L, DNA2, HMCES, TIFAB, TRIB1, NR4A2, PCDHGA3, RPL11, PARPBP, HHEX, NIN, SLAMF7, ELAVL4, RPN1, TKT, ATOX1, C4B, GRAP, ELK3, SH2D1A, CDC45, TACC3, TXNDC15, IL36G, NOP9, WDR76, RPL12, DUOXA2, CD44, LIPF, RNASE4, PXYLP1, SPC25, GPD2, LCE2B, CASKIN1, ABHD14A, GADD45A, CHUK, PRKAR2B, PKN1, CD38, CD163, CYSLTR1, RIPOR2, NAA35, NUP188, ZNF350, MIX23, CEP78, AIP, GCLM, MRPS24, INCENP, YARS1, ADCY6, NUDT17, FAM184B, RPIA, SLFN12, SKAP1, RWDD1, CPLANE2, KIF1C, CTPS1, EIF1, PSPC1, PGP, MDM4, MIF, ANPEP, CACUL1, SUN2, IP6K1, MAPT, GATA3, PACC1, NEU1, GIMAP4, STAT1, KBTBD7, DPP4, PYCARD, KCNG2, SPPL2B, IL6ST, LSM7, FBXW11, ECH1, CBL, ERAP1, NDUFAF1, ADAMTSL2, RACK1, PDLIM4, OLIG2, PSAP, ZFP36, KIF22, POFUT4, B4GALT4, ERP44, TRIM56, AKAP9, OGDH, BLM, HYOU1, PCP4L1, CIPC, PTRH2, FIS1, BRDT, TMEM31, WNK1, NEK7, PFKL, GBP7, CDK17, SLC16A4, GRK6, ICOS, KCNA2, RETREG1, CLDN14, SFXN1, HEXIM1, STRADB, RUNX1T1, GRINA, DUSP1, TACR3, CENPV, ZNRF1, MRRF, XCR1, HDGFL2, REXO1, GSR, SYNPO, KIF1B, TGFA, TRA2A, CD8B, TMT1B, REXO2, RC3H1, EEF1G, SIDT2, MBD6, HOOK3, GPC3, TREML2, CLN3, ZNF667, VPS37C, TRPV2, KCNU1, RPP21, IL18RAP, PLAAT3, STAT4, F2RL1, CRB1, IFT22, PLSCR1, CAMKK2, SERPINB5, CPSF1, MAP4K3, GSPT1, ACBD3, CKS1B, SEC31A, SLC6A13, ANXA1, TTR, TCF7, FCGRT, AEN, MFSD12, TMEM234, SUCLA2, CDC20, RUNX2, MAP1S, MNS1, LMO4, CPEB4, VPS37B, FAS, IQGAP2, ADGRL2, CMPK2, TIMP3

Column: cir-22-0040_supplementary_tables_s1-s7_suppst1-7.xlsx-Supplementary_Table_S3-Unnamed_111
Caption: Click here for additional data file
Genes (499): IFITM3, CKS1B, PMPCA, KLRC3, GMPPB, LDLR, ZNF492, TUBB6, FCGRT, SERPINE1, SETD5, ATG4D, KALRN, SIAH2, ASH1L, EMB, FUT8, LANCL2, OAT, RAB8B, VDAC3, PCDH12, CD38, CLDN1, PRIM2, HLA-DMA, PTEN, SLC44A2, CEP192, TPRN, HBP1, MIGA1, CDCA5, PMS2, LENG8, RIPPLY3, RAP2B, SERPINB2, NFKB1, RABEP2, MS4A6A, FBXO6, FARP1, RNASEK, MOSMO, CAMK1D, CHKA, DYNLT5, IL18RAP, FAM117A, CELF1, CYP8B1, COL5A1, SAXO6, SHISA5, ASPRV1, SIGLEC7, KLRC1, FASN, LRRK1, STAMBP, SLC1A2, WDR83OS, CXCR6, IKZF4, ABHD15, UBAC2, PCK2, SF3B6, GUSB, ANAPC10, CENPC, ST3GAL5, PLBD1, ISG15, FBXW4, SULT1B1, IGF1, PLPP1, NACC2, GPR3, CCNA1, SAT1, PIGN, CDK11B, SLC35C1, RPGRIP1, HYLS1, BCL7C, KMT5B, RGS16, PYCR1, KIAA2013, CNDP1, EID1, ALDH1L1, LARS2, SMPDL3A, MBOAT4, PHYHIP, CHST15, BHLHE40, CD3D, CCR3, CAMKK1, ERC2, THOC1, GALNT3, S100B, GRIA3, ELOF1, FDPS, SLC12A8, CIB1, EXT1, GAS7, FLACC1, WDR44, ADPRS, MALT1, MRRF, GMPS, KLF2, SHQ1, SPON1, MVB12A, PTK7, PHLDA3, GABARAPL2, KCNH1, EIF2S1, ILK, NECAP1, SSRP1, PDPK1, NME3, HDC, CD300LF, CASK, GAR1, ASB16, EVI2B, MT1F, CD44, TOM1, CHCHD10, SEC13, FKBP1A, NUPR1, RHCG, SNX12, PPP2R5C, IRF8, STAT5B, AKAP8L, FXYD5, SLC35D1, NEDD4L, CCNE1, PEX3, POU1F1, ZNF367, MSC, PRKAB1, TBK1, ACOT7, TMEM97, STXBP1, MOB4, APLP2, ATPAF2, BLVRA, FES, EIF1, POLR2K, DENND3, WBP1, SNU13, FADS3, TMPRSS11B, NRF1, STX5, STAP2, C5AR2, LGR5, CDC34, RUVBL2, LZTR1, GSPT2, CNOT7, CR2, BICDL1, ZFPM2, TSSK2, QTGAL, CIAO2A, GNB4, KCTD12, CUL4B, PLSCR1, KRTAP9-9, ZNF7, CDC14B, AMELX, C19orf38, TKTL1, CCKAR, SOX4, ZNF217, LRG1, SLC25A22, RMDN1, PAQR7, SULF2, INTS6L, POLA2, SH3BP2, SH3GL1, VEGFA, PUM3, JARID2, RPL5, ZBP1, AMER1, KIF21B, SNAI2, FBXL20, ADAM19, POPDC3, CYYR1, AIDA, CARD6, ZNF385D, ZHX2, FAM50A, FBXO28, SRGAP3, EBI3, ADGRG1, AGAP1, SETD6, KLF9, PAM, RNF40, SAAL1, PTGDR2, ZFYVE26, SIDT2, MROH1, EIF2B3, DENND5A, FAM241A, MRPS14, TDRD3, SOCS3, ETS2, CRY1, SH3BGRL3, PACSIN3, GTPBP3, NAA35, PKP3, LEF1, SOX1, PCID2, RCHY1, NOPCHAP1, S100PBP, CACNB1, GPATCH2, EPHB2, LYRM2, RPS5, HIRIP3, SMC6, TMEM131L, TRIM44, MMD, TCAF1, TASOR2, STAT4, DNMT3A, RHOF, NAT8, DHFR, TNNT1, ELL2, MID1, FBXO3, BBS9, AMOTL2, NT5E, IER3, PCYOX1L, RIMOC1, CCL5, SRRM1, WEE1, ARPP19, GSTT2, KCNJ2, TRIM47, CMTM6, SF3A3, STARD9, CD4, MFHAS1, TMEM123, ARB2A, BAD, SH2D4A, NRGN, VIPR1, PTPN12, CPSF7, LILRA1, PSPC1, CYBB, MEF2A, RUVBL1, INSL5, LYPD1, CDKN1A, TRIM10, MLLT6, ARHGEF6, ISG20, ANGPTL4, CFAP97, PLEKHO1, ECE2, ECHDC3, GNA15, SIRT1, CANX, RNF123, CHDH, UBE2I, CBX5, CCDC93, HAPLN2, PMM1, CALB2, MPHOSPH10, DSC1, DDX39A, PPP1R3C, NOP2, ZBTB22, REXO2, ARID3B, GPATCH4, ABITRAM, FTL, PIEZO2, ENC1, OLA1, MTPN, HMBOX1, C1QA, GLCCI1, LYZL2, RAB1A, CPZ, DARS1, SGMS1, SEMA3F, CDKL2, CHD9, PATJ, UVRAG, CA2, MAPDA, CERS4, MXD3, ADSS1, SLC7A13, YWHAH, ENTPD6, GSTO1, FXYD4, THUMPD2, ADAM8, SELENOS, XRN2, LY6E, FAM76B, ETF1, SRSF3, ASH2L, S100A10, MDH2, DPH5, OPTN, RGL2, RANBP2, IL6, RHOV, CPVL, ESF1, EOMES, PGLYRP1, RBMXL1, ATXN1, OASL, C2, PIGX, COA8, PRDM11, ABI1, DHX58, GLRX3, FAM185A, SLC35B4, ATP1B4, RAD51B, AGTPBP1, THAP12, RASL10B, SNX27, ZNF841, TMEM266, IL4R, IL10RA, PLEKHG2, PGM2, GBP4, BCL2L12, TSC22D3, MCM10, MRPS18A, GTF2F2, LY6D, NBEAL2, IFNG, NLN, CMA1, HAX1, WDR20, GNS, TRIM22, LIMD1, SAR1B, TRAPPC8, RBM10, TRAF1, COPS5, IMPDH2, EPCAM, NUDT9, ART4, DNAJC22, FIZ1, SNX3, GCSH, CRYL1, DCN, SUN2, STX12, PIGW, RIPOR2, QKI, RSAD1, BTG3, OXCT1, ROS1, WDR55, CD3G, ZEB1, RAB3D, PLEKHA1, NEFL, EVC2, POLR2C, MAP1LC3B, GOLIM4, FOXO3, WWOX, PTTG1IP, POLR1H, NUDT1, NOA1, KRTCAP2, MAPK12, CD84, ZBTB35, RAB6A, TRIM13, RIN3, PPCS, ZNF385B, PLOD2, DMXL1, ZNF420, ZBED5, SRL, ST8SIA1, TNFAIP3, FNIP1

Column: cir-22-0040_supplementary_tables_s1-s7_suppst1-7.xlsx-Supplementary_Table_S3-Unnamed_112
Caption: Click here for additional data file
Genes (493): MAP1LC3A, TESK1, ABTB3, TAGLN2, MAST3, ST3GAL4, KLF4, PLTP, OCIAD1, THYN1, RAD1, CFI, PATZ1, HACL1, DAPL1, FASTKD5, RRM2, WFDC2, GARIN3, MRPL28, ACADM, TMEFF1, CYFIP2, NPC1, SORL1, ADCY7, GZMH, NUF2, CLIC5, LRBA, MMP12, NFKBIZ, PRR5, DKK4, SLMAP, KYAT1, SPATA25, HHATL, ADAM17, AIFM1, PRMT2, NT5E, CCR5, PPIC, NEIL3, MS4A15, NELFA, NTSR1, ADD1, HDAC10, CCL18, STMN1, SEMA3A, PSMD14, SQSTM1, SCD, SAP18, HELZ2, TAF9, RFC5, CNIH3, TMED2, MAX, MTURN, EMC10, GFUS, IDH3G, UQCR11, RCSD1, ABCA1, ZBTB20, CAPZB, RECQL, PCTP, ACOT7, PGLS, GZMB, CA9, KDM5D, WBP2, STAG1, IRGM, UNC5C, PLXNB1, ABCB4, SLA, GAS7, PLEKHA1, RASA2, IGLL1, MLYCD, ETFA, NIPSNAP1, AQP6, SERPINA9, TMEM158, UIMC1, MEF2D, TSSK2, PFDN2, LRRN3, COTL1, RCBTB2, RBP1, FPR2, BLK, HMOX1, ARAP3, ANKRD33B, SLC25A37, CD84, S1PR1, CCPG1, ZBTB32, CSGALNACT1, RPH3A, FAM78A, CXCL1, TET1, FAR1, HSF4, MRPL32, MAPK11, RPL12, BCL6B, PABPC1, SAMSN1, SLC5A5, HIBCH, CRCP, LRRK1, FRMD8, PDPN, PUM3, TNPO1, ANAPC10, TRH, DENND6A, PKM, FAM185A, POLR3A, CYP2F1, SERPINA6, SETD2, SH3GLB1, EXOSC2, EIF2AK2, CREBRF, CKB, IFT27, B4GALT1, ANKLE2, UXT, TJP2, RANBP3, PTBP2, ANAPC11, PFDN1, TNPO2, KRT36, CCL7, TMEM45A, MNDA, NAB2, SAG, SMAD3, SARAF, KATNB1, SESN1, FCGRT, ECE1, FEZ1, RGS2, PGAP2, LAMTOR1, EHBP1L1, IFNG, UBXN8, IRF8, OCEL1, TTC39B, ZNF573, PLCZ1, CEP78, PLAAT3, SLC22A17, TMEM236, KANSL3, NRBF2, RAB8B, CEP164, NUSAP1, REXO1, ALDH7A1, LILRB3, NME3, FLI1, PLAC8, CUL5, LRATD1, SLC25A26, SRPK3, ACRBP, DDX47, ZNF282, PGRMC2, TMEM18, CCDC28B, CCL4, EOGT, TCP11L2, KLHL17, LMAN2L, CD276, IFI30, SLC26A11, COPS4, SLC19A1, CCDC141, TRAF1, CD9, TMEM179B, CNGA2, HNRNPU, INTS6, ZPBP2, RPS6KC1, GIT1, PRKAG1, MTCP1, CDK4, NR2F6, GPR162, CD47, ARSB, FAM234A, MAP4K3, DUSP3, HYAL3, CASP1, MEPCE, POLE, PLK4, BMP2, SPN, KCNAB2, PMM1, TTK, PSMC5, CXCL6, HCK, CEMIP2, ELMOD1, KLF7, ARFRP1, FKBP5, ANAPC13, G6PC3, PATJ, PGM2L1, EPB41L2, PYCARD, RICTOR, ENPP1, COA3, KIF3B, SLC25A20, PRKCA, EPHB2, MXD1, FANCM, GRSF1, RETREG2, MCEE, RAB3D, SEMG2, STOM, SIKE1, ECT2, CRYZ, GJB4, RPL32, RRAGC, RGS1, ACP3, FOXN3, ASCC3, TMEM71, ETS1, ZNHIT6, TMEM106A, TNFRSF1B, TMED3, STON2, ZNF277, ANXA4, STRN4, ITGAX, AHR, LPAR6, S1PR5, PSMB6, KLF10, MYL12B, SLC5A1, EVPLL, CDC45, MTAP, USP18, SLC39A14, EPS8, COQ8A, HPN, LMO2, PPP1CA, TMEM212, MRPL27, STAT5A, BPNT1, ANKRD44, ZNFX1, MYO1F, AKIRIN2, CXCR4, NIT2, B4GALNT4, RFX7, CSF2, LRRC17, FBXO7, PIEZO2, COX5A, RNF148, BANF1, PLSCR1, TOP1, VKORC1, SH3BGRL, EFHC1, NRTN, HMGCL, SKI, CCR7, TLX2, MAF, MTOR, DOK1, EFNA3, PDK3, TGOLN2, THAP2, IGF2BP2, CSTA, GALNT10, EP400, FLVCR2, VWA5A, LDHA, REST, TMEM147, TNKS2, SLC7A10, MCTP2, CABLES1, NCOA2, ALPK1, CFLAR, TOP2A, SLIRP, FAM3C, CRTAM, TUBA3D, C1orf52, ELF2, CTSS, VPS26B, RNF125, ICAM1, DBI, AGFG2, MME, REEP4, PSMD3, TSR1, UQCC6, SELENOH, RPS5, EHMT2, COL11A1, CYP27B1, FLNA, SMCR8, ZC3H12C, CHL1, EIF2S2, EEF1A2, DLG5, FBXO5, CRTC3, SUCLG1, VCAN, DUT, MAGEF1, GATA2, CACNB3, RASGRP4, MRPL15, SUPT4H1, BGN, EXOSC9, HID1, RUNDC1, EMP1, PGA3, GRINA, SLAMF6, MRPS10, FBXO41, SPDYA, PRAP1, TMCC2, PDE4B, GRM8, CCDC69, ANLN, FUCA2, RPS6KA2, COL7A1, ASB7, SLC75A1, KHDC3L, CLCN5, ADPRHL1, SELENOP, PRIM1, IFT25, IL6R, STXBP4, TXLNG, FBXO36, ASF1B, CCDC90B, ITGAE, ZYG11B, RPS6, EIF1AY, PPP1R27, ICOSLG, CDKN1A, SMPD1, NRXN1, MEP1A, LSP1, GNE, RAPGEF4, RHOF, GEMIN5, ANKRD13B, JUND, RPS4X, CALU, GPM6A, COQ5, HLA-DMB, IL6ST, SLC38A2, QRSL1, SLC35B1, IFIT5, BMAL1, TUBA4A, STIM2, DHRS7C, NRP1, ITM2A, SUPT3H, POU2AF1, SACK1F, RHOU, HSD17B6, CPD, PDCD4, GPR35, SPRY2, CENPE, SERPINB1, XPNPEP1, SCARB1, XRN2, RTP4, WRN, ACKR3, RPL36

Column: cir-22-0040_supplementary_tables_s1-s7_suppst1-7.xlsx-Supplementary_Table_S3-Unnamed_113
Caption: Click here for additional data file
Genes (489): NPPA, CDCA5, TFDP1, CLTA, SH2D1A, NCF2, SEMA3F, NECAP2, RPS15A, GATA3, RAB3GAP1, CCT6A, BCL2A1, SLC7A4, NUB1, SMYD3, STX18, NDUFA13, IRAK3, USF2, ZMYM4, CD96, PTGS2, PHETA1, SOD2, FABP3, UBA7, ICAM5, ORC4, MBTD1, TXNRD2, ZDHHC23, TM2D3, TIPE1, NAB2, MED13L, SLC35G6, SLC13A3, IMPACT, FXYD1, CWH43, TMCC3, IFNG, SPATS2L, KIF22, DDA1, KDM3A, TAPBP, DIPK1A, NSD3, JSRP1, EOMES, TNPO2, DDB1, ACVR1, PDK3, SDK2, MDM2, TSPAN4, FOXC1, LRCH3, RAC3, MYO5C, FGF11, PRR7, HADHB, RBPJ, TIGD3, ATL1, GPR174, EPHA1, BST2, PRIM2, MCM7, NHSL3, CKAP4, TMEM187, GRK1, SLC46A3, ADPRM, SZRD1, PCNP, PHC2, TCEAL1, PEX26, ANKRD55, GPR137B, GNAI1, NCBP1, N4BP2L1, DPP4, PAICS, LY86, FXN, ARAP1, HMBOX1, LAMC1, IFNAR2, NCAPG, TNFRSF18, POLA1, TUFT1, CHPF, SP1, PACS1, CXCL1, ADSL, MIEN1, LIN52, BAG3, ADAM33, RPS27, TEC, ADAP1, VN1R4, ITGAE, CTLA4, SCPEP1, PPM1B, JAK2, SLC28A2, CCL4, FPR1, QPCT, NDC80, OSGEP, AARD, SERPINE2, TM2D2, B3GALT4, TTC39C, LDAF1, EEF2K, PRDX4, CASP4, FBXW10, IL4I1, XYLT2, USP22, CSGALNACT1, GIT1, SLC2A5, MRPS25, CNTN5, PLK5, DGKD, SSRP1, CARNS1, RPS25, PLD3, SMCO4, CIITA, MAP7D1, ADCY7, CAPN2, VAMP3, PTPRM, RIOK1, TMEM205, RGS9, UBE2B, RFC5, LCLAT1, LYPD6B, PDGFB, HRK, WIPI2, SAR1B, GOLGA4, IDUA, TFCP2L1, HLA-E, PPARD, AMFR, PLXNB2, NSMCE1, FOXP1, CYP2U1, KIAA0930, MYO3B, PSME3, PPP3CA, RNF180, RAPGEF6, MNS1, APOL1, VAT1, GRHPR, RPP30, VIPR1, ATF4, LSM7, MX2, MTMR4, GNS, PPRC1, PLAAT3, POLA2, ADAR, ST3GAL5, SLC19A2, SLC38A7, DLGAP5, GCLM, MFSD1, ST6GALNAC1, NCF1, CEBPA, ACTG1, SLC25A6, C19orf67, MAGOH, CLDN2, ICA1, TOP3B, RASSF5, KIF21B, GSR, HDGFL3, DNAJC9, RAB33B, PPIC, FBLN5, MBOAT1, ARL4C, ZXDC, GALNT13, LAGE3, AGMAT, CLN5, FAM91A1, CD52, MMP13, PSMF1, DZIP1, FAM234A, SNIP1, EIF3F, XPOT, PRKD2, COQ7, AP1S2, ISCU, C9orf85, TBXAS1, RRP15, SLC25A24, TERF2, VAMP7, TLK2, TNFRSF25, ETV2, PLEKHF1, IL11RA, RPL39, UNKL, TTC14, CNTN6, CPVL, ARPC5, DEUP1, IRF7, EIF4A2, AGRN, WDR64, ELOVL5, GLRA1, IFT22, GRIA2, PMPCA, SMG9, CLIC4, TEPSIN, GCLC, ATP5F1D, DTD2, CPD, DIDO1, CHD7, SLTM, ALLC, UBE3A, STX3, MAP2, SPATA17, NIT2, EPB41L5, SLC6A14, LMLN, JAK1, BCKDHB, SDCBP2, CACNB3, MDFIC, BEND3, DUT, IFITM10, F2R, PLPP2, NDUFS4, ARX, RIMOC1, ZMIZ2, RARS1, INSIG1, VPS29, PAG1, IL36G, NGF, TRIM6, IL17A, CAMTA2, BLM, GRAP2, GRN, ZNF623, FKBP8, GMNN, NAP1L4, IL6ST, SEMA4F, UNC13B, AMMECR1, METTL26, EYA2, PSMD14, ATG5, DEAF1, ACTR1B, BTC, SIGLEC1, SH2B2, ZSCAN16, PHF5A, HLA-A, SYNRG, MYC, ARRDC4, USP6NL, SESN1, PTPN11, FAM217B, CREBL2, IRF8, KDM5D, PGRMC1, SMC5, SLAIN2, TMEM97, CHSY3, RPL30, ERI2, PDCD10, HINT3, AFP, MTPN, EGR3, DNAAF2, PRPF3, SOX4, ZNF619, PTPN7, THY1, ST3GAL6, CYP3A43, VWA5A, SLC35B1, C1R, AKAP6, ARHGAP35, CELSR2, HYOU1, H1-4, EIF3K, KCNJ15, HSPA1B, CD79B, LRRFIP2, TSHB, GPR171, CC2D1A, CDC6, NMB, DPEP2, KCTD14, SUV39H1, ANAPC13, CXCR4, CEP55, IFT88, ABCB9, ARHGAP4, CNIH2, FTO, IL12RB2, CASP8, S100A4, CCR9, TMEM216, EXOC4, RNGTT, CMTM2, MIA2, VMP1, EID1, NEDD4L, RGL1, SPN, LRRC59, SLC31A1, NDRG3, UFC1, RNASET2, ANKRD33, DEPDC7, MRPS21, GTF2E2, RASAL2, SIL1, TENT5C, TNFRSF8, RLIM, FILIP1, SBF2, MBD4, GUCY2D, DDX3X, PCYOX1, CRTAP, MBNL1, AHCY, UHMK1, MT1F, PSEN2, IMPDH2, TRIP4, SNRNP200, PLK1, TRIT1, CEP44, SLC25A5, SPRING1, CCDC9, FOXJ2, DGKE, P3H2, AGPS, SPOCK2, TASOR2, TKTL1, SLC38A1, ARMC7, DLG2, C19orf25, KRT5, CRIP2, RGS3, ITGAM, CUBN, FTSJ1, TREM1, IL22, NOP16, MT4, HMGCR, FZD2, MRI1, MCCC1, SLPI, LDAH, ATRX, ERLIN1, EHD3, ZNF334, STK32B, COMMD2, IGF2R, CHPT1, LRRC8E, NOC2L, LARP4B, SLC12A7, NR4A2, PERP, SLC35D1, SIT1, SMARCD1, ARID2, CYP4V2

Column: cir-22-0040_supplementary_tables_s1-s7_suppst1-7.xlsx-Supplementary_Table_S3-Unnamed_114
Caption: Click here for additional data file
Genes (498): NEXMIF, NFKB1, EML3, CHRM5, MAD2L1, ENTPD1, SEMA6A, SYCE2, GRIA3, IL1B, ODC1, PARP8, NUPR1, SLC35G1, NEU1, TPP1, KLHL14, SPINK4, BIRC5, GUCY1A2, MYB, ZNF536, FIGNL1, CYBB, GOSR2, KLRK1, HDGFL3, HBEGF, ABCD2, BATF3, LPP, RPL30, AAGAB, ATP2A2, THAP11, GNGT1, NDUFA7, IL18R1, NEK2, GRINA, MCM3, SMIM20, NDUFS6, SLC3A2, SUOX, ATP6V1F, SLC14A1, CNOT6L, CFAP53, MED10, RAB11FIP3, WIPF2, BRD4, CCDC50, DAO, ZCCHC9, LDLR, DCP1A, ERCC5, ETS1, ETFRF1, SESN1, UBE2M, OXCT1, ITPA, VDAC1, OBI1, PCLAF, ZAP70, GLMP, SEPSECS, CPSF4, SCAPER, EFTUD2, LAMP1, KDELR2, DNAJC2, NAPSA, RPRD1A, CNPY1, CMTM3, MFNG, CS, TNP2, STAT3, SOD2, C2CD4B, RPS7, AGRN, PTPN9, BANK1, XPNPEP1, RYR3, ALAD, PARD6G, DDX4, RAB11FIP5, CD81, TNIP1, THUMPD1, STK33, FKBP2, MSRB1, SNRPD2, LRRC14, LRRC24, RGS2, AOAH, RASA4, RPA1, MIF, UBE2O, CDH9, CFHR2, RAD54L, MYLK, STX11, PGM5, ZMYND11, SURF4, PARP9, TRIM37, BTBD19, PCDHB12, LRBA, CKAP4, LAMTOR4, UBA7, AFF4, MRPL36, RGL1, CRTAM, SRR, KRTDAP, YPEL2, E2F3, SOD3, CDK11B, TCEAL9, GIPC1, LDLRAP1, CKS1B, BCAM, CYTL1, RIMOC1, GBP7, MSTO1, LAP3, ASAP2, ALKBH3, GNA12, VASN, SLC16A5, LRRC8C, PWP1, UCK2, PAX3, IKBKE, MVP, FPR1, LBP, RHOB, C1QBP, AEBP1, FBXW4, ATG16L2, ENG, RBL2, MIS18BP1, MMD, CHRNA7, TXN, HDAC2, HAMP, POLG, PML, COQ5, ANKRD49, PPM1B, CHIC1, ACTG1, TRH, HLA-DPA1, RPSA, TNFAIP8, TNFRSF9, PTPN6, ACOT7, BBS4, DDIT4, EGFL6, THBD, CNGA2, MAP7D1, NDUFA9, CACNB3, CCDC83, MT1X, TRIM59, GNPTAB, UBE2S, RHBDF2, IFIT1B, MPPE1, BCAP31, RIPOR2, MGAT2, MTM1, POSTN, EIF4B, SIDT1, RMDN2, DDX41, METTL26, CIP2A, BICDL1, VAV2, DENND2B, DDX60, SYT12, FGF7, TSC22D1, LMAN1, NPRL2, HLA-DMA, ORC1, SYTL3, DACT2, AKAP4, DNAJB13, TRIM13, ARSA, MEDAG, EXT2, VPS26C, RAB9A, AIFM2, CTLA4, MIF4GD, OGFRL1, PKDCC, TAF15, SLC37A3, TOLLIP, PTPN5, ACOT11, ELOB, CDHR5, FFAR1, RBBP6, RBM25, MYD88, GCH1, ST8SIA1, SFPQ, TIPIN, SP3, ADAM17, TMEM150A, TGFB1, SIAH2, VIM, MRPS30, LGALS3BP, GNB5, UBAC1, CHCHD5, CH25H, SYNCRIP, IL12RB1, USB1, CFAP210, LTC4S, ZNF281, CD3G, MRPL15, SAYSD1, PSRC1, COLGALT1, OAZ2, AHNAK, WNT10B, PDE3B, ACTN2, VDR, GBP4, MLKL, CORO1C, RFC1, TBC1D4, IRF4, LTBR, SLC16A10, HMOX1, PTS, PTPN4, SORD, GK3, CNOT12, KSR1, TMEM163, CFAP92, PTH2R, PCYT2, TRPM7, ZNF296, PBK, C9, ANKRD37, DBNL, HNRNPM, PIGP, KCNH4, ZHX3, SPATC1, GABARAPL1, ITGB3BP, MAP4K3, MAP3K7CL, PLPP3, STRADA, THAP10, RPL24, LEAP2, SPIC, CTSV, TSPYL4, PIK3R3, OAS1, TBKBP1, FLNA, SH2B2, SPATA24, EDEM1, VENTX, FCER2, ADCY6, CA9, CLK4, CUL4B, PXDC1, DBI, TNF, SOFU1, SH3TC1, ZRANB1, ABCA7, NDUFS3, EZH2, KCTD7, TBP, IL16, DNAJB11, PSMD7, LGALS1, LILRB5, SEMA3C, CELF1, HERPUD2, MMAA, COTL1, FLT1, PDCD4, EFHD2, VPS39, ORAI1, PSMA6, PRORP, CDC25C, IRF7, ZNF619, BCL2L11, REPS2, WDR12, AZI2, SPSB3, ISG15, PGD, BEX4, CASP4, NSUN6, PGLYRP1, XDH, CCNL2, LAMP5, MICOS10, IL2RA, ERH, SLC28A2, SCYL1, KRT4, SPOCD1, RPS27L, FER, DAB2IP, HIPK1, PPA1, TAP2, CSTF1, RFX5, CMAS, DRG2, SERPINB9, FOS, EIPR1, MTPN, SEMA6C, RPL34, CTNS, PCID2, SEC62, ATP13A3, PRDM1, IFIH1, NMB, SH3BP1, EHD2, GDE1, RSPRY1, PTGER4, SERPINB11, ERCC6L, GTPBP2, NIPAL1, KCNAB1, FOXK1, SIPA1L2, CEP15, TMEM176A, EMC2, CDKN1B, MCM5, LRRC75B, EDC4, APAF1, NRCAM, BNIP1, POP7, FBXO32, FAM241A, PON1, PRKACB, CD53, CAAP1, IPO4, SCAF11, RAPGEF4, SCN4A, SEMA4B, CXCR6, PTTG1, TUBA4A, LACC1, PSAT1, ST3GAL3, H2AC4, HSD11B1, CXCL14, DMGDH, ZNF467, RAB21, G6PD, FUT9, PHKB, C5orf47, TRMT10C, NQO1, FXYD6, SGTA, MAP1LC3B, KDF1, GFI1B, POLR1H, ZBTB1, CTSD, TRIM22, SLC16A9, GLCCI1, PSPH, PDCD5, PPM1D, SLC1A2, GPR153, TBL1XR1, NCAM1, FPGS, SHISA2, PABIR3, PDIK1L, MLLT10, CDX2, ZNF292, DDX47, TSPAN13, ADO, CASP1, PNMA2, AURKB
